Paper: PMC2818071
Gene lists read by software from the paper's tables and supplementary files (Rummagene). Names were converted to human gene symbols, whatever the organism studied; row order is not kept.

Column: nihms-137882.nxml--Gene_Name
Caption: as baits, we arrived at a list of 68 predicated new candidates, given in **table 1**  List of the 68 predicted disease genespESR1VIL2DAXXSMAD2RELACALM1CD5HLA-DQA2HLA-DRASMAD4PLCG2HTATIPADRBK1CAPN1MS4A1HLA-DPA1PPP1CARAD9ARETTCF4TUBA1DRAP1GANABRAET1GBADCDH13CPT1AGNG3GSTP1HLA-DOAHNRPFIGF2RITGB1LTBP3MAFMAS1MEN1MMEMYO5BP2RY1PMAIP1PTPRCAPPTX3RAB4ARPS6KB2SLC3A2SSR3SVILVEGFBSF1FZD8GMPSTAF1CPIAS2RPS6KA5TXNL1RNF7STIP1DNPEPWWTR1CXXC1VPS37CSLC22A11MRPS22HDHD2RAET1ECNKSR3DHX36
Genes (68): BAD, CALM1, CAPN1, CD5, CDH13, CNKSR3, CPT1A, CXXC1, DAXX, DHX36, DNPEP, DRAP1, ESR1, EZR, FZD8, GANAB, GMPS, GNG3, GRK2, GSTP1, HDHD2, HLA-DOA, HLA-DPA1, HLA-DQA2, HLA-DRA, HNRNPF, IGF2R, ITGB1, KAT5, LTBP3, MAF, MAS1, MEN1, MME, MRPS22, MS4A1, MYO5B, P2RY1, PIAS2, PLCG2, PMAIP1, PPP1CA, PTPRCAP, PTX3, RAB4A, RAD9A, RAET1E, RAET1G, RELA, RET, RNF7, RPS6KA5, RPS6KB2, SF1, SLC22A11, SLC3A2, SMAD2, SMAD4, SSR3, STIP1, SVIL, TAF1C, TCF4, TUBA4A, TXNL1, VEGFB, VPS37C, WWTR1
